Source: Rummagene, which extracts columns of genes from supplementary tables. Genes are given as human symbols even where the study used another organism, and not in the table's order.

Genes (26): ARMCX3 CLIP3 CRACR2A DRP2 FCER1G HOXD10 HOXD11 HOXD9 IGSF9B MSS51 MTX2 NRG1 POSTN RELB RHCE ROR1 SEC11C SIRPB1 STAU2 TBC1D8 TGFBR2 THYN1 ZNF418 ZNF671 ZNF80 ZNF814
Column: ott-9-2465.nxml--mRNA
Caption: through accurate genomic mapping. The “cis” analyses of some representative lncRNAs are shown in **Table 3**  Representative lncRNAs and their cis-regulated genesROR1ZNF671ZNF814ZNF418ARMCX3DRP2ZNF80TBC1D8STAU2FCER1GCLIP3RELBEFCAB4BNRG1RHCESEC11CHOXD9HOXD11MTX2HOXD10THYN1IGSF9BPOSTNTGFBR2ZMYND17SIRPB1

Paper: PMC4853163
